Gene lists read by software from the paper's tables and supplementary files (Rummagene). Names were converted to human gene symbols, whatever the organism studied; row order is not kept.

Genes (414): HDX FGF7 TMC6 SERPINB9 CPAP ZNF891 CD1C TERT AKT3 CCNDBP1 PHLPP2 ALG8 PRKAB2 TBX18 KCNN3 PHACTR1 HNRNPR RGPD2 ZNF618 CPSF2 SNIP1 CXCL5 FAM90A26 RNF11 HMBOX1 USP44 RALGAPA2 TOMM40L OTUD6B MED1 NR3C2 RAP2B DERL1 LRPAP1 SLC14A1 APCDD1 TP53BP1 PABIR3 DUSP16 CLSTN2 ARK2C SLC71A2 DENND10 CYP3A5 RASAL2 ARSJ GABRB3 TSC22D1 KPNA5 OPN5 TOR1AIP2 MAGEB4 RELCH ZFAND4 MIMS2 EIF4EBP2 GLTP TMEM263 CCDC9B PTH2R SH3YL1 NOPCHAP1 NONO PLEKHM3 IYD ATP8B1 ZNF704 TMPRSS11B EXTL1 URB1 GMCL1 SV2B DDHD2 OR52K1 SSH1 EIF2B2 KRTAP4-12 ONECUT2 INTU PLGLB1 OR4D9 CACNA1I OGN P2RY8 NCOA4 PAPOLA SHROOM3 DCAF11 CHDH OR14J1 EVX2 BARD1 UGGT1 IL20RA SLC25A36 BRWD3 PIP4P2 SLC60A2 PRDM11 TSPAN11 STT3A FOXC2 LARP7 GABARAP HERC4 ZBTB37 PAQR5 BDNF SDHC KCNQ3 CTDSPL2 FBXW2 OCLN TMEM38B RAD18 SOX6 CHP1 TMEM126B UBE2D4 ZNF532 IMPDH1 ARHGAP15 SNX14 GBP4 TLE3 BCL2 TF DAAM1 BAG5 ABITRAM NAB1 ARHGAP26 STOM DENND5B CD59 DARS2 GANC HP1BP3 CD8A QKI FAM135B KIF1B VPS36 G3BP1 NSUN4 LRRN4 SULT1B1 EAF1 TSPAN14 EFNA5 TRRAP KNG1 LOC107983987 RGL1 BTD NTAN1 RAB2A KRABD5 TRIM23 ALX4 ZNF778 PAQR3 GOLGA6L10 BICD1 CHD2 PER2 TRIL PPM1K CFAP44 PTRHD1 CNTN3 NFIX ACBD7 IFNAR2-IL10RB C14orf132 GCSAML KCNK6 SLC12A6 TSPAN17 PHC1 GCLC ZNF3 ZNF649 ZCCHC10 CNKSR3 CNTN5 FRK NTRK3 B3GNT9 STK38 IQSEC1 TMEM143 TTLL4 SFMBT1 PCBP2 SHPRH GPLD1 HOMER2 SAMD11 FCRL4 USP42 C1QTNF7 FLT1 ITGA6 HIF1AN JAM3 ZNF483 HUNK GAREM1 INTS6 COA1 FAXC TM2D3 PDE3A FUS WASF3 RELA RAPH1 STPG1 FAM9C KCNK3 SLC9D1 KCNC2 DGCR2 RGPD1 MRPL45 PAK2 LSAMP ZYG11A TNFSF13B FAM169A ANKRD34B SOCS4 REXO5 DYRK2 PRR23B SLC1A6 ANKRD33B CSNK1G1 ILDR1 WDR11 FRMD3 ZNF805 PAM SMG1 TAMM41 YTHDC2 KCNMA1 PIGN AQP7 ATPAF1 KLHL6 INO80D FSD2 PPM1H MOBP PKHD1L1 VPS35 CENPO SLC35E3 BCCIP RAB22A LOC102723532 LRRC3B PARP9 POU2F3 SNX1 AMMECR1L SMAD2 MTURN THSD4 INA DDX4 FNTB FAM90A1 PDZD2 VSTM4 ZNF24 ZNF548 VAPB KIDINS220 CALM1 ZNF460 GOLGA8O PLGLB2 XPO4 APOL2 COPS8 KAT7 SP3 AGPAT3 XPO5 PARP12 CEP63 NIPAL2 BRD10 CD38 MEF2A CUTA STRC SUB1 MCU KDM5B MORC2 UTP11 LAIR1 RAB6B ASNS IKZF1 VIP FUT5 SCUBE3 ZBTB6 AFG1L CXCL6 SFT2D2 APBB2 GNAI1 YIPF1 MAN1A2 RNF20 MAML2 EDRF1 KATNAL1 PCDH11X FAM78A PKD2 CXCL12 GLCE KDM3B SCRN1 PCDH11Y RPAP2 PKHD1 ZNF121 ANXA4 STXBP4 C17orf75 GOLGA6L4 SOSTDC1 NDE1 NEUROD1 PGR MPP2 HSD17B1 ARSD ZDHHC21 PPFIA3 FIGNL2 PPP1R1C FLRT2 MIMS1 NOL4 GAS7 SSH3 ATP7B SMARCA2 NSD3 TTBK2 GPSM2 KLF17 USP5 ZNF225 ELOC PEG10 EIF5AL1 TOM1L2 KCNJ6 CDKN1A ORAI2 MYO18B FEZ2 IER2 SIN3A SV2C PLD2 CALU NPTX1 WDR73 RAPGEF6 CTSC GNG11 TMEM135 DNAJC10 AGFG1 FUCA1 RNF141 DLG1 WDR36 LPCAT2 NKTR SYT16 PCDHA10 PDP2 ENSA THOC2 NFE2 VPS13A C2orf76 CCDC97 TTF2 GFER SPA17 DIP2C ESR1 ANKRD22 DCAF5 UHMK1 CGREF1 RASGRP4 HELB LYST KCTD16 IER5
Column: media-9.xlsx-GENE_all-Ov_miRNA_EV_51
Caption: the total 64 miRNAs identified, 50 had targets commonly predicted by all three software (**Supplementary Table 7**)

Genes (1619): ST8SIA1 EBNA1BP2 C7 FMNL3 TENT4B CCDC93 BLTP3A ILDR1 IFT81 RAD54L2 CD8A NEXN CCDC39 FRG2B CWC25 PCMTD1 UQCRFS1 ZPR1 FYB2 RORA RWDD2A ATP7A KLHL6 OPCML TWSG1 MMP16 MTF2 ZBTB41 ARF6 TMEM87B RAB11FIP1 CRB1 FILIP1L DCAF17 SPCS1 ZFTA CKAP4 RABGAP1L SLC16A10 KDM7A PGPEP1 TOMM70 MTDH CAND1 SCRN1 MDM4 TMOD2 TNFSF8 PLBD1 COPB1 TTC7B ZNF207 KIF6 ZBTB43 ALKAL1 SLC16A7 ONECUT2 MECP2 PDE3A PAM TRIM52 SP3 RND3 LATS2 ST18 WDR11 XPNPEP3 MIOS GTF2A1 GALNT1 RFX2 ARHGAP19 STXBP4 EGR3 HTR1D BRWD3 DHODH ORC4 ZNF667 MAP4 RASGEF1B TAOK1 ASAP1 PABPC3 HOGA1 PTBP2 TNFRSF11A PDE5A AP1G1 ZBTB8A PROX2 TRIL GABPA NUP43 RPA1 STOM SDR42E1 ENDOV ESRRG RIMBP2 PYHIN1 MOBP DNAH9 HACD4 ADD3 CDKN1A PCYT1B ST8SIA6 CNGA3 GNAQ MAML2 RNF121 BEST3 TPTE CELF2 WWTR1 HAPSTR1 SERPINB1 FZD1 SPINT4 GOLGA6L10 SMIM10L1 VWA5A ARSD RAB22A SOWAHA WIZ NYAP2 TMEM68 RNF169 ANKRD34B MACROH2A2 LIN7A EGFR ZNF728 CNTN4 BARD1 TAFA1 ZC3H13 ARFGEF3 GPR176 SEPTIN14 ZNF704 ST8SIA3 ESCO1 HPS1 ENTPD1 PGR ACSS3 SEPTIN11 GNAI3 PTPRB OSBP PTPN11 LZIC TCF20 PELO CFLAR TMEM209 MRPL42 BCLAF3 REPS1 DDX43 DAZ4 ABLIM1 NOL4 CCL16 ARV1 FBXO3 TXNL1 GLE1 VIP ASB15 CHCHD5 NAB1 GLG1 GRIA2 XK CCDC150 LYN SALL2 CXXC4 RAET1L GFPT1 CLDN1 LEPR CREBL2 ULBP2 TMTC1 IQGAP3 MCCC1 MCM9 ARHGAP20 KIF5A ABI2 EXOC2 MEP1A RFX1 STEAP2 MAPKAP1 BACH1 PHF12 PLD2 MAGED2 NKX6-3 RIMS3 UBA6 STX7 DLX6 CSNK1G1 STAM2 CELSR1 CYBRD1 FBXW2 RNF125 ZNF365 SPICE1 HAUS6 NTRK2 USP49 ZNF692 MFF YDJC DCAF7 TAF4 C1QTNF9 TBR1 CERS2 GNAI1 OR2C3 SELENOI NUDCD3 AGO1 ZNF518B LDOC1 PAPOLA PCF11 DIAPH2 TLR7 SLF2 FLRT2 ZNF655 PIP4P2 AMFR MRRF KCMF1 DGKH NTRK3 PDE1A SLC4A7 SPRYD4 PRR23C AEBP2 CERS3 GNG2 DIXDC1 ATP8B4 PPEF1 CD99 ACOT9 RANBP17 PMPCB CHMP1B KLHL8 GK5 HNRNPA2B1 CXCL14 ATXN1 KMT2E LCE1E ZNF585B B3GALT5 PDE12 HAUS5 AGPAT5 SCML1 GABBR1 USP38 RNF138 ADAM22 EPG5 LIFR ABRA IGF2R CASP14 SLC12A6 ARNT PURB RAB21 ANAPC13 PCDH17 DDR2 CCDC50 LANCL3 CPSF6 WIPF2 CALHM5 ING3 JPH4 LMAN1 TM9SF2 ARIH1 ACTR10 NNT CEP78 RGPD2 MIMS1 MIER1 SPATA6 SLC9A7 MARVELD2 ERBB4 SMAD4 XKR6 OTULIN ZNF532 HSF5 CEP85L DSCAM SUV39H2 DMAC1 EDNRA FAXC ALOXE3 KYNU NUDT3 TRAPPC11 SNX12 PI15 RAB27B KLLN WDR31 TNFRSF9 EMB CHODL UBN2 TRIM67 USP15 CYP46A1 SRSF1 ATP2B1 ENPP6 PRRG3 MTAP MLH3 OTX1 CAMTA1 SEMA5A TMPRSS11B FAM204A RAB6A ST6GALNAC3 PCMTD2 ACTR3 MGAT4C KCNV1 SLC4A4 ABHD13 FGF4 DNAJB1 ATPAF1 HIPK2 FGF13 FASLG EDIL3 TP53BP1 DLD FOXB1 NAA15 PBX3 IGF2BP3 COA1 ADAM7 SNX27 NCBP3 C1orf74 USP31 AP5M1 RSF1 ZNF260 IZUMO3 SUPT20H ZNF512 EN2 ATG3 ZNF141 CD8B RAD50 SLC13A5 FCRL4 PDLIM3 NDUFB2 STC2 CREBZF NPHP3 SV2C AP1S2 TMEM52B CLINT1 TSPYL5 GLYATL2 ADGRL3 RIPOR1 FZD3 ZNF264 CACNB4 MED23 CDK15 JAZF1 ZMPSTE24 USP30 TRIM36 ETV3 CXCL6 RAP1GDS1 PARP8 SBNO1 ARHGAP1 POU3F2 KCNMB3 TRIM6 PCDHA10 HEMK1 SPPL3 OCLN EEA1 ADAMTSL1 AGAP1 ADGRF1 TRPC1 SOWAHC FAM177A1 SLC8A1 DESI2 TRRAP HMBS UBL3 FZD4 WDR26 HMGCR HDX ZDHHC21 TMEM245 FGF10 CLK4 GPC6 PHF13 CDH4 AMOTL1 GALNT3 BTBD8 RAB12 GRP LRIG2 MARCHF1 CEP350 FRG2 CCDC80 PAK3 KCNT2 GUCY1A2 RWDD4 KIAA1549 MTMR4 FAM90A1 PITPNA FLG ZNF92 EEF1AKMT3 HSBP1 CAPZA2 PMEPA1 KIAA1614 KCNJ15 ERO1A PDPR SLFN5 NOVA1 COX7A2L ATG2B MAMDC2 PHF20 NKAP ZDHHC6 AFF3 VAMP4 BICC1 DAB1 TLCD5 PGRMC2 APPL1 SMAD2 POLR2L SEL1L ACTR5 PCDH11X STK26 MED13L LHX9 AAMP NDUFV2 SNIP1 RMC1 KIDINS220 LANCL2 TOR1AIP1 NRP1 TOMM40L CREB3L2 RAD23B ZNF738 SLC22A5 FGF7 TRANK1 TMEM154 ACVR1B BMPR1B MED1 IQSEC1 PATJ ETNK1 GNG11 SLC5A3 KCTD15 RTKN2 TXLNG TRIQK ABCC1 PPM1A BCAP29 ACER2 FAM193A CCNB1IP1 PCYOX1 SCGB1D4 HOXA1 TTC9 TP53INP1 CIT C1D MCCC2 ATP9A MPZL2 FER PLD5 CYP4X1 SEMA3A TOX4 KCNK10 CHIC2 ZGRF1 TDP1 ZBTB8B EFHC1 PIAS2 PDE8A UTP11 TMED7 IRF2BP2 ZNF436 PRPF40A STMN1 PAXIP1 TMEM50A GNAS SETDB2 NKX3-1 ZNRF3 NSD3 STXBP5L MED14 PTCD2 POU2F1 RGP1 ZNF599 AGGF1 KLHL2 ATG14 RALBP1 FGB DTX1 EIF4E3 SORD TRDN DCAF12L1 CIP2A SERPINE2 AHR SLC22A23 SEPHS1 NHS KLHL24 MUC15 USP6NL KIAA2013 AHCYL2 SIKE1 PRR5L PLXDC2 DNAJC10 HDAC9 TSHZ2 ALG11 TBC1D31 LPGAT1 SRPX2 AQP4 NCKAP1 CLEC2B NAMPT EIF3A RNF7 TMEM8B ZKSCAN8 LMO3 TUT7 PAIP2B SCP2 SNAP25 RAD9B SLCO5A1 AZIN1 SLC6A5 CNKSR3 LRRC27 TMEM64 CMTM4 BAG5 CCDC34 ERMN RIMOC1 SDHC KRT24 SH2D4B P2RY14 MLLT3 SH3BGRL2 RAPGEF6 TSPYL6 ARIH2 FKBP7 MDN1 RBM25 RAP1B PKHD1 SMIM14 PRCP METTL8 MOB3B SLC15A5 ZNF844 ZNF708 DDX6 BNC2 ULK2 CXCL12 ANKRD17 GAREM1 BTBD1 MINDY2 MEMO1 SLC25A40 PPP2R3C ARK2C PKNOX1 MBNL2 RCBTB1 SIGLEC8 SESN3 HYLS1 CCDC141 FARP1 INSIG1 MTPN THSD4 ERFE TMEM135 OTUD7A TMX4 GLYR1 CDH11 MECOM CD46 GNPDA2 PLCG1 RYBP SDCBP CD5 SLC38A11 ERCC1 PABIR3 HELZ TMEM184C KCNK6 MDGA2 BNIP2 EXOSC6 ZWILCH GPATCH2L NKD1 SPRY3 SLC17A4 SMAD6 LCP2 LHFPL2 STK4 ANTXR2 GPRC5B CDKL5 PTBP3 DENND5A NHSL2 FRMD6 CD53 RFX5 CPAP LPP PRLHR CPSF7 IRAG2 PCDHA6 OLA1 ZNF451 MAGED1 NQO2 RIOK3 OTUD6B ZBTB21 LSM5 LYST RCN2 WBP11 TMCC3 PTAR1 PTGER3 NSUN4 SERPINB7 SMYD1 HES2 SPTLC3 SP6 LNPEP GOLGA6L4 KCTD7 STX11 KCTD16 AFG2A INPP4A CA5B FGD6 HNRNPH1 AFP ADAMTS9 FMN1 PGAP1 PALLD DHTKD1 SFT2D2 RAB9B GEMIN5 USP46 CDK12 STXBP3 PPIC GTF2H2 HSPA12A CCDC112 TLL1 SMURF2 SMARCAD1 PSMB11 F13A1 HERC6 CNOT6 RTCA RXFP2 SEPTIN7 GPRC5A LCOR STK38 COPS8 KLRD1 IL18R1 AFF4 MRE11 ABCG1 MBNL1 SH2D1A DPP10 ZNF286A RAB10 INA SLC1A6 SLC26A7 C5orf15 ARRDC4 GPD2 CTNNA3 STAMBP TSC22D2 GRM7 FAM149B1 HLA-DQA2 OTUD4 NOTCH2NLC LAMTOR3 PLA2R1 PABPN1 SEMA4A PCDH18 TNFRSF19 ANTXR1 PPP4R2 FAM153A SAE1 HAS2 PEX5L THAP10 GUF1 KMT2A TBCCD1 PHF8 RPH3A GCC2 CSRNP3 FRG1 CNOT6L TSPAN7 KLHL34 AKAP19 GMNC DEFA5 BARX2 HIF1AN ZBTB10 SLC24A4 NRDE2 LMTK2 FAM90A26 TMEM126B GJB2 STT3A VTI1A ABCA5 CREB5 RNF149 LOC102724200 ACVR2B USP8 CBX5 ZNF891 AGTR2 SMARCC1 HCN1 MYO10 KCNMB4 PDCD4 G3BP1 TSHZ1 MAS1 FUT9 PRKAB2 CLVS2 CDC42EP3 NKTR TRMT61B ENAH CTTNBP2NL CARS2 ZDHHC15 ZNF280B TP63 WNK3 NRAS ZNF317 GRM5 GJA3 GPR26 EDA NTAN1 GDAP1 GANC ARL4C DDAH1 NF1 PLAG1 LRTM3 HECW2 VANGL1 FGF14 MPDZ FOXN2 PPP1R8 KCNJ6 SPAG16 TMEM67 GNB4 RAD51C KPNA3 PLAAT3 TSGA10 TEX26 ERC2 PSMF1 ROCK1 MAPRE2 PTCHD1 SYT14 NELL2 RNF115 RPL38 RAPGEF4 ZNF143 GPR65 ACBD5 MS4A10 LRIT2 ZNF10 SAMD5 CFAP92 PABPC4L STK17B ZNF649 PHOX2B USP28 LAS1L DIDO1 HPSE UBE4A INO80D RC3H2 ASPA TSPYL4 GRAMD1C SH2D3C CD40LG ATF2 ENOX1 QKI FAM217B MSI2 RXFP1 PTCH1 ACO1 CD226 PHKA1 AGO3 GAB4 IMPG1 PROX1 FIG4 RHOH R3HDML GRID1 NSD1 DTNA NLGN1 IMPACT DAZ1 NR6A1 PPDPFL RNF141 STMN2 PAPOLB CCDC85C MOB1A SLC44A1 MARF1 RGL1 DCX TRMT10A ZNF484 APELA MEX3C RASSF10 MTO1 PCDHGA2 FAM9C CREBRF NUFIP1 NR3C2 YAP1 PCDH7 MFSD8 NEMP1 LETM2 ADAMDEC1 NCR3LG1 TBC1D12 AMMECR1 SCAMP1 RBPMS SKA2 LASP1 HYCC1 FLT1 CLASP1 ZBTB44 PITPNC1 LRRC4 HEPH ELMO2 PRLR PTPN9 PLEKHA3 BDNF TYW2 STAMBPL1 VPS35 EFCAB14 NDRG1 H3-3B KCTD4 UBXN7 ORC2 TGFB2 BMPR2 KIF13B GSTA2 NYX REV1 EPHA7 SSX2IP MIER3 OGT SVEP1 MAT2B RBSN JPT2 GRIK4 MS4A2 GLP2R SUGT1 CBL DGKI UBASH3B DNAJC21 CXCL5 TMED3 REV3L TIA1 KRR1 MCMDC2 PRKRA RAB2A MIXL1 IDE UNC5D BOD1 PMS1 ENTHD1 PBX1 MFSD1 DYRK1A AMOT GOLGA8F CBFB SCGB1D2 SNTB2 EED ZNF382 PRDM6 SRGAP1 TNRC6A FPR3 ADAM10 SRGAP2 DMRT2 PPP3R2 FNTB MEF2D ZNF546 MUC16 RSPO4 VPS4B ATP1B4 PKD2 ILDR2 PCYT1A EPN2 ZBTB6 SYT11 RPS6KA5 GPATCH2 MAP3K7 ROBO2 HDIP1 HS1BP3 KPNA1 CFAP263 EIF2B2 TBC1D32 KLF12 GBE1 SLC35D3 SUMO2 TBC1D9 ZDHHC9 GOLGB1 GSE1 EFNA5 DGKK RAB18 DHX36 NMT1 PLA2G12A MACROD2 ELP2 ANKRD42 CNTNAP3B MCU ZNF431 TOP1 KRTAP3-3 ZNF483 STX17 SNTB1 BAZ2A ADAMTS12 IFIT1 ICA1L RALA CRB3 SPX TAC3 POLR2M FAM114A2 SYT10 SLITRK5 SRP19 BPNT2 CHDH SAMD7 FAM241A CDC42SE2 AASDHPPT GPR63 CEBPG WDR3 THRB SLC1A3 COA7 RNF217 RBM46 GNA12 DLG1 SCUBE3 ABCB5 KMT2C EIF2S2 THOC2 KDM2B TRIM71 ZNF148 L3MBTL3 ZNF544 MAPRE1 HYCC2 FAM227A HELB TEX9 LOX PCSK1 LYVE1 ZNF664 FUT8 MYOCD REEP3 LRMDA RPS6KA6 RNF11 TMEM260 SEMA3C CALHM4 XKR4 TES SIRT1 MCF2 PAX3 SLC39A12 MRPS33 PSAT1 DPYS RAB6C PSMB2 CDH6 TSPAN14 NDFIP2 SPPL2A HP1BP3 TRIM44 TRPS1 EXOC5 EPN1 KCNA2 PDK1 UBE2J2 PPCDC PDE4D MRPL35 ZFP90 PLCL1 FCHO2 CDC50A ZNF500 ZNF391 KLF10 RAB3B SYT2 BAMBI RBM20 NAV1 PYGO1 AKAP13 TRIM33 BBX DOCK3 DCLRE1C RAB2B INTS6 MATR3 WDR36 YIPF1 TMEM117 MITF ABCA12 WDR19 AKAP6 PPIP5K2 RELCH PAQR3 SEC23IP CPNE3 FBXO21 CHEK1 BAZ1A ZYG11B TTLL7 CACNA1I FBN1 IL6ST SLC30A7 MOSMO RLIM SSBP3 MUCL1 TENM1 APIP SRRM1 CYTL1 SPON1 HACE1 MBLAC2 MXI1 CADM2 SEC22B PCNX4 WWC2 SACK1F SYN2 FAN1 TNFSF15 C6orf62 PRRX1 NUTM2D PPP1R1C ZFHX3 FBXO42 IDS NCAM1 FRG2C DOK6 RFX3 PRIMPOL MTMR7 ACVR1C SLFN11 PCDH8 ENY2 GXYLT2 TMEM263 DSCC1 NKAIN3 CMAS MSL1 SPINT2 NEUROD1 DLGAP2 WDHD1 NPAS3 DNAJB14 ARHGEF39 NLGN3 KATNAL1 PTPN4 SLC4A10 ATXN1L SNRNP35 KIAA1549L HDGFL3 TMEM168 DNAJC24 PRP4K FAM168A STEAP4 UACA EID2 CTNNA2 USF3 CES5A PDE4B GABRP ELAVL4 FGF5 RCN1 POU4F2 CEP63 GRIN2B CD84 GPR180 PFKFB2 RAD54B USP33 PDE7B LATS1 ARMC1 PPARGC1A PDE1C ADCY9 PABIR2 MSRB3 CXorf38 CCDC38 TBX5 TMEM35A SH3GL2 DAZL RIC1 LEPROT ITGB8 NFAT5 CEP43 ZC3H11D PTPN3 SGMS1 THSD7A AURKC SCRG1 USP44 RASSF5 CTSC FOXN3 SLC36A1 ZNF322 SAMD8 NRXN3 TRIM24 SCAI CSNK1G3 CSMD3 SH3TC2 CD109 KLF7 ZBTB37 SNAPC2 HELLS PPP1R12B NAALADL2 SPRR2B MEF2A JCAD ARL5B RTTN CCDC82 LSAMP SAMD11 OSBP2 GRIA1 KCNH5 PTPRO SERPINB9 DHX40 RFX7 TBX3 ASRGL1 SHOC2 MYLK3 DRC11 PCDH9 TMEM170B KCNMA1 VEPH1 CNBD1 PCDHB16 RHOT1 JADE2 TGOLN2 CIRSR DYRK2 RSPH1 CNTNAP2 PEX26 WDR48 EAPP POU2F3 MYLK4 RUNX1 M6PR KCNJ1 EIF2S3B SLC30A9 CHIC1 KIT GPCPD1 FKTN AQP7 FTCDNL1 HIP1 SRGAP2C SHPRH AKAP9 SMG1 COL6A6 HSDL2 MS4A8 CHST9 RANBP1 CCSER1 NLGN4Y WDR27 TMEM41B MRO ASB8 HIVEP2 CMSS1 DERL1 FAM181B RGMA ENKUR LPIN2 SHTN1 SGCD MON2 GMFG CCL28 FREM2 ZNF572 PYROXD1 UBE2R2 BMP3 PPP2R5E AP4B1 SLC30A4 SERPINE1 METTL14 NPEPPS KCNMB2 SRGAP2B MAP3K1 TIPARP GABARAP VGLL3 CAMSAP2 RBMS3 PSMB3 TIAL1 ALG14 ARHGAP31 CCSER2 RP2 OTUD3 TRIO HMBOX1 FOXO1 PRSS16 ZNF714 ZC3H14 ADGRG2 ZBTB7A ZNF726 CDON AIFM1 PPM1L SRCIN1 XPR1 RINT1 LAMTOR1 CPM FSIP2 KDM3B CEP97 CNTN3 TRIM37 BUB1B IFNAR2-IL10RB RAD18 GABRB2 BGN TRAM2 SRF TRAM1 BICRAL PPFIA1 TYRP1 SSH1 TMED10 LRRC7 KAT7 CLEC4D SP1 REXO5 LCP1 PRKACB PFN2 ANKRD26 ATXN3L MYO5C ZNF430 SYNPO2 FKBP14 FAM171B TOX3 LRRTM4 TLCD4 ZNF134 GPR158 MAT2A PGBD5 DAZ3 PPP1R15B CAMK4 ZSCAN23 SALL1 SETD3 GFM1 SYN1 APOOL SLCO4C1 PAWR RASAL2 PRRG1 RBMXL3 LRRK2 PARP9 GABRA5 CEP192 IRAK1BP1 HMGA2 GLI3 EIF2AK2 BICD1 PLAAT4 ZC3H6 SPART CLEC3A ODAD2 SPRED1 ABCB7 KIF21B BCL11B PAK2 RBMS1 TSC22D1 GARIN2 XPO5 CTDSPL2 NUP160 RAB30 VSTM5 ZNF681 CFAP206 FAM120B PRKAA2 DYNLL2 RNF150 BMP2 STK39 KDM5B OGN KLF3 PLD1 CYP4F11 PDC ZNF236 OPHN1 MACC1 CNPY1 LRRTM2 TGFBR1 MAP2 EBF1 RBMXL2 CFAP47 GRB10 DAZ2 PHC3 TMPPE LNX1 BNC1 SUPT5H NEUROG2 NAA25 CSRP3 LANCL1 GORAB LRATD1 CPSF2 CDK14 ZNF548 GAR1 FAT1 COL4A3 DMAC2L ELAPOR1 SINHCAF MMP7 SCN8A KHSRP QTMAN
Column: media-9.xlsx-GENE_all-Unnamed_152
Caption: the total 64 miRNAs identified, 50 had targets commonly predicted by all three software (**Supplementary Table 7**)

Genes (414): ETNK1 ATG3 KANSL1 PPM1L PPFIA1 NTRK2 COPB1 SLC12A6 BCCIP LETM2 CHURC1-FNTB SLC5A3 LANCL2 GMNC GGNBP2 FARP1 CD1C HELZ SRSF1 CIRSR BCL9 MAGI2 ETV1 ANTXR2 ODAD4 CTF1 BNC2 TNFRSF9 SCGB1D4 UBE3A RNF11 SMIM12 INO80D CAPZA2 RBMS3 SPRED2 EIF1B POLR2M DNAJB14 ANAPC13 CHMP1B KEAP1 SERPINB1 ADAMTS9 ANKRD33B VTI1A AFG1L KLHL2 TM9SF2 YIPF1 AAK1 ABLIM1 SCNN1A CDH4 SRP19 PRKAB2 USP32 FCHO2 TERB2 VEPH1 METTL8 ATP11C CENATAC SYNC ZNF805 HMGCR KCNJ1 CYBRD1 KIF1C HMGA2 MED6 MIER3 MTMR4 SERPINB7 AEBP2 TYW2 KMT2A TRMT61B METTL16 SERPINB9 FAM204A CTNNA3 PABIR2 KRTAP1-3 USP15 RASAL2 PDE3A RFX1 EIF3H KIAA1549 RAB2A TLK2 SNTB2 CCDC82 TMEM182 CYTL1 ZDHHC21 TSHZ2 WDR27 TMEM170B DERL1 RBM19 MICB EPHA4 RASSF5 TRIL POU4F2 TRAM1 SP1 KCTD4 PAX3 RAP2C CA8 MRPL35 MESP2 RCN1 MAML2 MTMR7 CXCL5 UBL3 PRSS16 LGI1 COL4A1 TIPARP ZNF365 DDC PCDH7 G3BP1 MUC15 MECP2 MXI1 TOR1AIP1 SGMS1 EED RANBP3L CD8A CTTNBP2NL BMP8A SNX1 AZIN1 PPP2R5E SEPHS1 ESRRB SCAI NAA25 SLC44A1 GAS7 CCDC112 NNT PHC3 MARK1 PTPN4 SRPX2 NEXMIF RGPD1 ZFP90 SNX14 CREBZF PAPOLA TRAPPC11 FSD2 FGF7 ZNF37A MMP16 SBNO1 DZIP1 FAM193A ULK2 SEMA4D NTNG2 DGKE SEC23IP ZNF736 GABPA PHF8 UNC5D GPR176 CPSF7 RELCH CEP164 CSMD3 SEL1L SAMD11 TRIO MMP7 LHFPL2 CNTN3 HECW2 SH2D3C ZNF483 BICC1 NAA15 TMEM74 STK17B USP44 HAUS6 TXLNG NTAN1 SCGB1D2 SRCAP PRKAA2 ATP8B1 PHYH ITGA6 PIK3R2 ADAMDEC1 WDR11 KRT24 GUCY1A2 TMEM184C RAD51D AP4B1 FOXO1 DSCC1 CELSR1 ANK1 SUPT5H EBF1 BAMBI MIMS1 GLP2R ZNF391 ZNF845 SREK1 CHIC1 TMEM87B ADGRG2 LIN7C CXCL1 CIT KDM5A TMEM127 MCCC2 RHOH ZNF649 KCNK10 DENND1B RNF125 TMPRSS11B PAK2 ARSD NAV1 TMEM263 ACVR1B IRF2BP2 PPM1A DNAJC30 C6orf62 RGS7 SP3 ZNF451 OLA1 KDM6A NPAS3 GLYR1 XK NR3C2 MYLK ANKRD42 DNAJC10 ZNF385B RAPH1 NCKAP5 YDJC PATJ ARHGEF3 GOLGB1 CNOT6L GFRA1 ACTR5 BCAR3 GANC CA5B FBXO21 BCL10 CADM2 GCOM1 SCUBE3 SESN1 ACER2 FNTB TMEM50A BDNF SH3BGRL2 ABCB11 ELF5 JMY DCAF7 BMPR1B PRPF40A UACA CELF2 DZANK1 GMDS MECOM HSF5 CLGN DCAF5 DEK ZNF236 MRPS33 ZBTB20 CPAP POLR1F CREB3L2 MBNL2 PPP4R2 MED14 SRD5A2 GBE1 SMARCAD1 ARV1 TOR1AIP2 WWC2 AMOTL1 GFOD2 FMN1 CLIP1 LRIT2 CBL HIPK2 PPIP5K2 ARL4C LMTK2 L3MBTL3 WDR48 PIP4P2 KLHL24 SINHCAF DENND4C KCNMA1 SMG1 SLC26A7 PHOX2B ARNT LSM8 TMEM209 MYLK4 TRPC1 ACVR2A TMOD2 RIMBP2 GALNT16 EFNA5 CNTN4 NSUN4 EDA2R CDH11 ATP9A CCR9 GPATCH2 MCU PCYT1A TOMM40L ZNF681 USP33 ZNF460 SMIM21 SMAD6 GNG2 ITGB8 TDRD5 NLGN4Y STAMBP VSX1 JAM3 HYLS1 C1QTNF7 GLG1 FGGY KLHL6 JAZF1 NAB1 LATS1 GABRB2 NLGN1 STT3A PLXDC2 KIAA2013 SPRR2B TENM1 FOXQ1 KDM4C ANKRD34B STK26 CDKN1A NDFIP2 DYRK1A PPP1R17 MRM2 TRPS1 AMFR KCTD1 TSC22D1 ELMO2 RSF1 UBE2J2 PARP9 CXCL2 HYCC1 CXCL6 MBNL1 AGAP1 MIXL1 HCN1 PLD1 DNAI4 SLC1A6 ETFDH BACH2 C5orf15 STX7 CNTNAP2 DDX4
Column: media-9.xlsx-GENE_all-Unnamed_153
Caption: the total 64 miRNAs identified, 50 had targets commonly predicted by all three software (**Supplementary Table 7**)

Genes (248): UPF2 RLIG1 PNMA5 GCOM1 ZDHHC8 TMEM37 TCHP PTPN7 HLA-DQA1 SEMA4B BAIAP3 CDK15 KCNG4 SIRT5 ZNF229 TSC22D3 RAPGEF3 TLCD2 P2RY10 CHRD COL11A1 OR2A14 JCHAIN NAALADL2 GAPDHS SLC6A6 SLC25A44 DCAF8 TIFAB MED9 OPALIN SFXN3 SLC45A4 LRP8 ACYP1 TTBK2 MAS1 DNAJB13 ZNF154 DTWD1 MTX3 MECP2 ERBB2 SLC26A1 DCTN5 CD38 FAM219B CERS3 IL18BP NMNAT2 MBD5 HSPA4L HMX1 MAP3K12 PREX2 CRIPT SHANK2 CTXND1 TCEANC CAPS2 ZSCAN30 SEPTIN3 PPP2R5C FKBP15 SLC39A3 IL21 CMC2 APOC2 TPP2 PARVB EIF2AK1 NUDT4 OR10A6 ZFYVE26 POLR2M PCSK2 ABL1 MYOZ3 NNT TNPO3 ZNF446 SMUG1 SRRM4 PTK6 PSD3 TACC3 CHD2 PDE1B KCTD20 IGSF9B AFF3 RBBP4 PIGT APOLD1 IL27 CYLD CREB3L2 ALMS1 STXBP6 RRP1 LRRFIP1 ZNF254 CAMKK1 OR52A1 ALX4 GLRA2 RIMS3 KCNT1 KIF12 CACNA1G MACROD2 PCYT1B PAX8 NAB2 MTREX TMEM43 SEPTIN7 CCDC180 BRAF SYNPO CD8B2 PRMT2 RRAGC MARCHF1 CTNND1 SHISAL1 SLMAP PITX2 CALB1 RNF216 ZFAND5 RAP1GAP REV3L CNGB1 TNR CNDP2 LHFPL4 SEPTIN6 DLG1 NHLRC2 FAF1 RALGAPA2 MAP4K5 GNB1L EMX2 SZRD1 RAD51AP1 CDS2 TTPAL SPRYD4 NKIRAS2 SCUBE3 ANKRD11 PSMB10 IFNAR1 TMEM233 ELP4 ZZZ3 RALGAPB TRAF3 RILPL1 EVX1 PRELID3B ZDHHC21 SYNJ2BP CRACR2A ARHGAP19 NIPSNAP1 PDCD6IP NCMAP UPF3A FBN1 GSG1 SERPINA3 TAS2R19 ZNF483 RASGRP1 VGLL4 BCAR1 TTC23L PARP14 MAP3K15 NT5DC2 HGSNAT NSD2 NOMO3 SESN1 INSR UNC5A GARIN2 ACOT9 ZNF219 SIX4 FXYD2 CD99 SF3B1 SSC4D ATXN1L SPATA6L ASIC1 SELENOI CAPN3 SMARCC2 ADGRG2 ABCC12 ST3GAL5 FAM120C CD8B CDH7 STAT2 CACNG8 C11orf87 B3GNT6 PRDM7 IGF1 TBC1D30 KPNB1 POLD3 SUGP1 MTRR ADAMTS10 NFAT5 SORCS1 TMEM63C CYP2C19 HS3ST1 SKI IL20RB ZEB2 SPPL3 OR4C12 VPS26A SERPINA6 MID1 EIF2AK2 GSG1L SSR1 SMIM19 BNC2 TBCK TFAP2A CDHR2 NAA16 PIGP ABCC6 HOXD13 HR TSNAXIP1
Column: media-9.xlsx-GENE_all-Ov_miRNA_EV_52
Caption: the total 64 miRNAs identified, 50 had targets commonly predicted by all three software (**Supplementary Table 7**)

Genes (293): NOP58 ETV5 PTBP3 MTMR7 CARHSP1 NTM CERS6 DPYSL2 RANBP1 ELP5 TAOK2 PRRC2C GRHL3 MEGF10 SMIM21 CPEB1 SPZ1 TSR2 TRMT13 XIAP ODAD4 NHLRC2 C11orf87 HNRNPK ZDHHC23 MAP3K15 WDR97 KLF3 AGPS RBM34 TPRG1 FCF1 TIMCC GPBP1L1 TNR SUV39H2 AMER2 TMEM132C SEMA5A LHFPL6 ISL1 FEM1B SACK1F TTC23L IGFL3 RFX8 MAS1 MECP2 MBP LMO7 LY6K XRCC5 LANCL3 BTN2A2 PPM1B CFH MMP14 ZNF142 MTFMT SCN8A CCDC186 PPP1R16B NDRG4 GLIS3 GSK3B UBFD1 PLCG1 ABCA2 KPNA1 COL24A1 COL27A1 COL21A1 DMD RECQL TBCE RBM24 JMY TET3 FAM13B NLGN1 IL10RA PCDH7 WDFY3 CNOT6 AGPAT4 ZNF76 POR AMIGO1 HSPH1 FOXJ2 TNRC6A HEPACAM GLYR1 BPY2B LSM11 PCYT1B DDX50 RGN CELF3 XDH SLC39A1 EIF2AK1 COL11A1 PCSK4 VPS53 PRRG1 TFE3 DNPEP KPNB1 CERS3 ZNF248 BAHD1 QRICH2 OSTN AFF3 NKD1 SRSF4 EPN1 KIF23 ZNF219 SIRT5 LMAN2L SCUBE3 CDK15 AGPAT1 ERBIN BCL11B CHD2 JCHAIN DAGLB MGAT4C HECTD1 GRAP2 NOC3L NFASC IKZF4 MAP4K5 DCX LMAN1 TRPC7 DRAM2 DDX6 FUT8 CSRNP3 VRK3 TMEM63C RAI14 PKDREJ MBNL1 FBXO10 ELOVL2 ABI2 FLNA SUMF1 SEPTIN11 TSC22D3 ZNF384 WAC FZD1 SLITRK4 ERBB2 EBF1 WDFY2 NCOA2 ATF6B MYO18A LIN9 PUS7L CEP85L LRRC46 KLF12 AGAP1 ANKDD1B DMRTA1 RNF169 PRDM9 SPATA2 SUGP1 GFRA1 ZNF197 USP9X SCN7A ZNF675 KCTD16 VGLL4 TMTC1 DIP2B NRAS MUC1 HINT3 CHST15 GLT1D1 TNPO3 PPP4R3B NEDD9 TAGLN3 RO60 STYK1 PTBP1 LMCD1 QSOX2 SPINK5 BPY2 ZNF407 COCH TXLNG ARL3 OTUD7B BNC2 TOGARAM2 SORCS1 TTBK2 CCDC68 NDRG2 CYCS IRF2BP2 DLK1 NHLH2 CYTH2 HEMK1 SRSF5 TSLIG3B THAP11 FTO DRC8 DDX19B SNX29 ROBO1 GLRA2 DPYSL3 NPPC DISP2 LARP1 CEP70 DYNAP ZNF609 AMACR TRA2B ILDR2 SPTLC2 DDX46 GCSAM SKI SLC39A3 ZNF605 NFIX TMEM213 SLC25A44 TM4SF20 HID1 EIF3J SALL2 ASB5 TBPL2 ZNF705D SRGAP3 TRABD2A MMP16 TOR1B PPID ADGRG2 PPIL2 HTR7 ICA1L FOXN2 BPY2C WDR7 TRIM44 KIF12 PPA2 FXYD2 IL1RAP PURA ADCY6 DAGLA DGKK THRA SESN1 PMFBP1 RNF157 CCN1 SH3RF1 STRADB ZFP37 EIF3M EIF1 PCDH15 SEMA4B ZNF207 UPF2 AFF4 WASL PIK3CD
Column: media-9.xlsx-GENE_all-Unnamed_155
Caption: the total 64 miRNAs identified, 50 had targets commonly predicted by all three software (**Supplementary Table 7**)

Genes (111): DSG1 RAD51AP1 SLC2A3 ZNF518B TMEM35A RBM24 CERS6 BPY2C TOX3 DCAF17 TRIM44 APPL1 FHIP2A TRIM43 TAOK1 SCUBE3 TRIM43B GCNT4 VPS37A EBF1 RAI14 EDNRA LDLRAD4 XRCC5 HLCS EPM2AIP1 FAM13B PPM1B TMEM200A WWTR1 BAHD1 CCDC85A NRAS KLF3 CRTAP DHRS7B DLGAP4 GNG12 ITIH6 PDE12 EFCAB11 PWP1 PCDH20 NTM MYCL QKI BNIP2 RANBP1 QSOX2 SLCO3A1 TMEM260 NLGN1 MID1 TMEM132C BPY2 CNOT6 AGPAT1 FOXN2 EIF1 NFAT5 KPNA1 PUS7L IRF2BP2 SMIM8 VAPB ZSWIM3 SLC35C1 CDH20 CCDC110 WDFY2 BCL11B HIVEP3 MYO1B GSK3B TOR1B CLRN1 MTMR7 CTSV ARHGDIA TMEM63C CIP2A BIRC2 PTER SKI POLR3C PHF6 RECQL SLC12A2 IVL WAC ANO3 TMEM213 BPY2B PCMT1 MCUR1 MIMS1 PTAR1 FAM135B FMO4 ACSL3 LSG1 MBNL1 TBCE GPBP1L1 HAUS4 HECTD1 TCF12 TXNDC5 RNF169 TET3 DNAJC27
Column: media-9.xlsx-GENE_all-Unnamed_156
Caption: the total 64 miRNAs identified, 50 had targets commonly predicted by all three software (**Supplementary Table 7**)

Genes (81): ENPP1 SLFN5 SBK1 WBP1L TEF TRIM44 TPRG1L ZNF451 TWF1 ARHGEF18 TTC19 EPB41 IER3 TMEM123 PITX3 PHF23 RAD50 KIF15 RANBP3 TUBGCP6 NUDT6 SPRED2 KIF1C NFIA PLRG1 HIC2 OSBPL3 CYB5B ITSN1 JMJD4 FXYD2 WDR7 CNOT7 WDCP KMT2A PCSK6 NMT1 DYM PSME4 TSC1 DYNLL2 KLF7 RORA BEND4 TRAF3IP3 TBCK PKP4 DRC1 CDH1 SAXO1 TGFBR1 NDST1 AOPEP UBE2H PTGS2 ESPL1 PRMT9 ZNF254 TSEN15 SOX11 PPFIA1 MALSU1 UPRT DOCK10 BARD1 STAM2 NTRK3 ENTPD6 NFIX MMP13 INO80D CRYL1 CTNNA1 TTC14 TBC1D24 CYP19A1 ATXN3 CCT2 NR4A3 DMBT1 ZNF385D
Column: media-9.xlsx-GENE_all-Ov_miRNA_EV_53
Caption: the total 64 miRNAs identified, 50 had targets commonly predicted by all three software (**Supplementary Table 7**)

Genes (25): CDK8 SBK1 GGCT SUV39H1 EXOG STAC3 PRMT9 ADAM17 DHX35 HIPK3 UBN2 PLRG1 MEF2C BHMT DOT1L PDIA5 RCN2 CLU ADH1B GORASP2 C1orf210 IFT80 SASH1 HERC6 ALMS1
Column: media-9.xlsx-GENE_all-Unnamed_158
Caption: the total 64 miRNAs identified, 50 had targets commonly predicted by all three software (**Supplementary Table 7**)

Genes (16): HIPK3 ADAM17 BRINP2 PELI1 CKLF-CMTM1 HDAC9 JMJD4 CMTM1 C1orf210 CHAF1B BHMT CLXN MORN5 THG1L MAP3K13 GNG3
Column: media-9.xlsx-GENE_all-Unnamed_159
Caption: the total 64 miRNAs identified, 50 had targets commonly predicted by all three software (**Supplementary Table 7**)

Genes (94): OGN BDH1 PIK3CB HS1BP3 EHD3 CALM2 PGAP6 UNC5D KCNJ9 MLX C4orf50 NOVA2 DDX54 SPATA13 CNTNAP2 TNNI1 ZSCAN9 LCP2 TMEFF2 PAIP1 DIRAS1 AASS SLC11A2 TIPE1 RASSF5 HUWE1 TSPYL5 RBPJ TP53RK ZNRF2 ACACB PATL1 ATE1 GDF7 SIAH3 GFOD1 FBXO41 FAM229B EXT2 EGFR BEST1 KIAA1549L SLC2A4RG TBC1D12 FRAS1 TMEM178B DGCR2 TRAK1 MUC21 ACVR2B SLIT1 PRKAB1 LARP1 FARP1 DUSP22 APLNR FASTKD2 GALNT16 PDK3 RNF175 CACUL1 POU2F1 CYSLTR2 CCDC24 CBX7 ABHD5 HTR6 HNF4A TTC34 FIGN CENPV ZNFX1 POLG PIK3R3 ZNF365 SLC16A12 CR1L AZI2 SCT LAS1L MRPS25 MKNK1 CMC1 VMA12 ZRANB2 PPP3CB TBC1D3B ARRDC5 G3BP1 NWD1 FUNDC2 RAB8B SLC6A15 RPL28
Column: media-9.xlsx-GENE_all-Ov_miRNA_EV_54
Caption: the total 64 miRNAs identified, 50 had targets commonly predicted by all three software (**Supplementary Table 7**)

Genes (434): PROCR FAM229B VPS13A ZFP14 NTRK3 POC1B-GALNT4 KIF5A METTL14 RNF213 POLA1 AKAP17A BBX TRIM52 EEA1 FAM177B NEK2 AIMP1 NKX3-1 NFYB UBE2W MGA AXIN2 RFPL3 NBPF11 NAA30 ZBTB37 STX12 SH3RF1 FOXO1 GSPT1 ABCA8 NCKAP1 CSF1 PIM2 HRK CPEB2 PCLO MMD HPCAL4 RPL29 SLC2A5 CLMN EIF4EBP2 FAM204A NOVA1 SMIM10L1 ZBTB44 HMCES SETD7 ZNF589 FOXP1 ABI2 AGBL4 NBPF20 DBT NRDE2 TSPYL6 PEX26 UBE2D2 SCAI DDX60L GNB4 SYNCRIP RANBP10 NAP1L1 CRIM1 DORIP1 LMBR1 UBR1 BLTP3A FAM171B CXCR2 PTRH1 ZNF318 PDP2 HNRNPA0 DYRK1A CCNJ KIF5B SIRAL1 SLC6A5 TRIAP1 OPALIN RBBP8 TRPS1 MAPK1IP1L SMAD2 ANAPC16 NSFL1C PHAF1 WDR12 PCDH12 SELENOI LPP SNRPB2 TCF12 HMCN1 SLC9A7 CRBN SGPL1 NMNAT1 ARHGEF37 ZIK1 CD1D TSPAN3 NBPF12 GNAI3 CFAP69 CYP3A7 CAMK2A PRDM12 PIAS2 SLC5A7 PAFAH1B2 RPL4 DNAJC10 FAM13B VAX1 NBPF10 CALM1 DIS3 ACOT11 ADAMTS9 KIAA1958 PCSK5 SCAMP1 ZNF609 RPGRIP1L SLC25A53 ATL3 KCNJ16 PHF14 NEDD4L FLRT2 FRK PBRM1 ABHD3 POU2F1 MBNL3 ZNF770 PCDHB1 MID1 EBF2 PEX10 AP3M1 NBPF14 CAPS2 CCSAP SCIN DCP2 TRIM33 PPP2R5A SIAH3 PPP1R12A UBLCP1 NUDT15 STK35 ADAM10 ANKRD12 FAM117A FMN1 GAMT ETV1 PIWIL1 THOC1 CYCS HIF3A RAB9A MYO16 VWA3B CAMK4 GCNT4 SKAP1 SCFD1 SP3 NLN PIWIL3 CGGBP1 TMEM71 ASB11 KCNN3 ST8SIA5 KCNN1 CPNE8 PAK3 SOCS7 DTX4 PDS5A UGT2A1 BTN3A3 TMPO ASB4 GPAM AZI2 SASS6 SLC16A12 NEFL BBS4 KCTD3 DYM USP8 ABCA10 SSMEM1 ATP11B CPD NR3C2 HDAC2 TAOK1 FANCG CFAP52 DCAF6 RLIM CDCA7 TMEM212 CSNK1D ZNF451 CREBBP BCOR YWHAZ ADISSP CDH7 TMEM59 PLXNA4 MDGA1 NHLRC2 LHX9 UBA3 GRIN2B PLAGL2 GAB1 AXIN1 COL7A1 STYX FNDC3A CDH18 BCL11B CSRNP3 TPST2 ITGA1 PMS1 SLC18B1 SLC22A16 HOATZ GTF2A1 FAM135B LOC128125822 FZD6 TRAFD1 OTUD3 ANO3 MSTN CADM1 ADTRP SRSF6 ATXN1L GPATCH2L SRRD MAP3K9 FGFR2 YTHDF3 CPA6 DHCR24 BCL2L14 CHP1 ARK2N WDPCP NBPF9 AFF3 CITED2 ERP44 ADAMTS6 NAPG TEF STARD9 SRGAP1 FSTL5 SGMS2 CFH ZNF300 IMPDH1 MCTP1 SRSF7 ZNF675 HOOK3 IFIT5 CLNS1A ERCC6 NPAT MPV17L RAB18 YTHDC2 PAIP2B MTCL2 SCARA5 CBLL1 LSM8 SLC13A1 NBPF15 CRISP1 CEP15 CD160 RPL23 ZNRF2 HNRNPA2B1 DCLK1 SPTSSA EMC7 PBX3 NRP2 ATP6V1G1 USP3 OPA3 EIF3A ABCB5 HAPSTR1 ARHGEF3 UBE2B LRR1 PDYN ZBTB2 LRRC58 ZNF26 EEIG2 SOX13 SLC26A9 VIPAS39 PPP1R36 NSUN3 MYOF KDM6A CNOT6L ZNF703 ONECUT2 LNPEP SLC4A8 TAF9 DLG2 ASXL2 TRMT9B BNC2 XPO5 PCDH7 VIM RC3H2 MAK16 ST13 DCAF5 PSME4 HIPK2 PIK3C2A AMMECR1L PCNX4 MORC4 RAD23B AP5M1 SORT1 CSNK1A1 CACNB1 ITFG1 WDR73 STOX2 EYA1 CHPT1 ZNF43 MB21D2 MDM4 MAPK8 MANSC1 PTCD2 HRH1 ST8SIA1 EGR3 ASCL4 FBXO28 SNRNP27 ZFP36L2 ZNF367 CDYL2 AR RORA GTPBP10 LYRM4 PPP6C PRKAB1 RPS6KA5 CCNA2 PLEKHH3 XKR6 FBXO39 ATL2 HIF1AN XIRP2 MAP4K4 SPAG5 ZNF611 ASPH WDR89 FAM20B WBP1L GAREM1 NECTIN3 PDE8B TRAPPC13 SRSF3 SHC3 CNKSR3 ATRX SAR1A ULK2 CA3 NCR3LG1 CACUL1 TET3 ELMOD2 GALNT4 EHD3 TLR3 SLC46A2 PALM2AKAP2 BMPR1A PIM1 PCMT1 NSD3 ZHX3 ARF6 SLC35E3 DOK6 MTF2 MTAP MEGF10 EIF3F TPRG1L MIEF1 ATP10D
Column: media-9.xlsx-GENE_all-Unnamed_161
Caption: the total 64 miRNAs identified, 50 had targets commonly predicted by all three software (**Supplementary Table 7**)

Genes (168): CLTC POU1F1 PLEKHM3 AIMP1 KLHL1 RDH10 PHAF1 PRPF38B IL20 FGF1 DLG2 AKAP17A CGGBP1 BCOR RAD54L2 IMPDH1 ABCB5 SLC25A53 NEDD4L ADAT2 CPNE8 ARF6 CDCA7 SLC5A7 ERCC6 CIP2A SNX5 ITIH5 MAPK8 TSPAN7 FAXC UBN2 SGPL1 CCNJ ZBTB35 PDIK1L PAIP2B HS3ST1 PIWIL3 CSF1 ARHGAP11A ZNF404 CCT2 TM4SF18 PSME3 SCFD1 SLF2 MAPK1IP1L ID2 RLIM CSNK1A1 ACTR3 SLC18B1 SLK GAS2 SINHCAF CRBN ZNF367 ARK2N CAMK2A ZNF300 CPD ITGA1 GOPC ZNF43 TLR6 PRDM12 GGA3 SAXO6 SOCS7 PDYN NIPSNAP3A PIK3C2A C9orf72 PDCD2 LIMA1 PPP2R3A DTWD2 SCN3A PIAS2 PLS1 COPS2 CDK14 TCEANC PDP2 ATP2B3 LGALSL FRMPD4 DCAF1 CYTH3 TANC2 POLR2K MRPL13 TSPAN3 RPGRIP1L ZBTB25 CEP290 GSPT1 COBL RCBTB2 LRRC34 GAB1 TSPYL6 SYT15 GLG1 SELENOI ZNF587B ZNF814 SAR1A NRG1 VASP FEZF1 PTS SLC9A7 FOXO1 SH3RF1 PYGO1 HIPK3 ARSJ CHST9 TIA1 SYNCRIP FAM169A COX7A2L ZNF318 VPS13A NCOA6 SERPINB12 FBRSL1 ETV1 LHX9 AXIN1 ZNF566 ATP6V1H ZCCHC14 P3H1 CD1D PCMT1 DORIP1 DOK6 PCDH7 PPP1R15B GLI2 KIF5B C11orf58 SMIM10L1 ERG LCORL MMD ETNK1 AXIN2 CCSAP TPSD1 STK35 CABLES1 CDK17 CDH18 HLA-DPA1 PHRF1 KCTD3 EEIG2 MTF2 PPP2R2C MOB4 KIF3B CPEB2 HNRNPA0 SCAI
Column: media-9.xlsx-GENE_all-Unnamed_162
Caption: the total 64 miRNAs identified, 50 had targets commonly predicted by all three software (**Supplementary Table 7**)

Genes (186): CERS5 SIRT3 GABRA3 CFAP221 FITM2 TCF3 SRGAP1 IKZF3 ZNF816 CLN6 NSUN4 CASK HSPG2 VPS39 STAT2 PLCXD2 TMEM184A TIFA ACIN1 MIER1 NAP1L1 BEND4 SEMA3G SLC29A4 STK38 GTF2H5 NIN TRIM35 CCDC40 LRIT2 ISY1 ZC3H6 HRH2 CABP2 CDC42 SHE MAP3K13 PNO1 FGF2 HES2 CDYL2 PLEKHA3 XPNPEP2 MEGF9 SPTB GJD2 NUTM2F MSH2 TTC7B TTPAL ANAPC1 LY6G5C PSMD9 CHL1 ZNF26 ROCK2 CASTOR2 TP53AIP1 DCUN1D3 PKLR TUBA1B TUBA1C KMT2D SIX4 ABI2 ABHD14B PRSS23 FBN2 BSN SHROOM4 DIAPH3 SLC23A2 USP49 LEP IP6K1 STRADA ALPL ST6GAL1 PRMT3 KAT7 PROM1 TRDN PACC1 SLC35D1 KRABD3 EIF4E3 GABRR1 GCSAML ERCC6 BUB1B SINHCAF MCF2L PCSK5 RO60 MTA3 XKRX CYFIP2 HDGFL3 OR7D4 GPR157 GRIN2B ST8SIA3 ZNF578 PPM1A OR4D5 RPL15 SLFN5 WDHD1 NOTCH2 UBL4B GJA1 LGALSL FRAT1 AIG1 CHFR MS4A14 SLC8A1 SNX19 USP3 ADAM22 LPP ZC3H12C SCML4 MGRN1 WTAP GMDS TOP3A DPYSL5 TMEM135 TSPAN10 SLC12A4 ANKRD44 UNC45A PARD6G SMIM12 ZNF23 HIP1 MRRF TMEM132A EFCAB11 MPIG6B IRF4 GRWD1 SNW1 ASTN1 LEPR NBDY ADRA2B NUP98 FRS2 CSRNP3 GNPTAB PGAP1 YY1 DBF4B SRSF4 HCST DIMT1 DDX41 PLXDC1 TMEM79 PLA2G2D MYT1 CEP164 LARP4B TEK CYP27C1 SEPTIN9 CHN1 MAP7 USP7 ATP2B2 ILF3 CFAP298-TCP10L MAP7D2 ZC3HAV1 HP1BP3 VXN ADCY5 GPC1 TARS2 PDIK1L C11orf87 PBX1 TADA2A DDX55
Column: media-9.xlsx-GENE_all-Ov_miRNA_EV_55
Caption: the total 64 miRNAs identified, 50 had targets commonly predicted by all three software (**Supplementary Table 7**)

Paper: PMC10245807 (part 16 of 20)
